Paper: PMC13394127
Gene lists read by software from the paper's tables and supplementary files (Rummagene). Names were converted to human gene symbols, whatever the organism studied; row order is not kept.

Column: v1.xml-TABLE_2-Genes
Genes (9): BAG3, TM4SF1, HSPA1B, DUSP1, LDLR, G0S2, ADM, HMOX1, PTGS2
